Paper: PMC13753672 (part 53 of 61)
Source: Rummagene, which extracts columns of genes from supplementary tables. Genes are given as human symbols even where the study used another organism, and not in the table's order.

Column: PTR-40-6154-s001.xlsx-Sheet1-Unnamed_184
Genes (591): DNASE2, ABTB2, SPATA13, UPP1, KCNN1, UCP2, HMCN2, ANGPT2, NOTCH2, HORMAD2, PNPO, HYAL3, PHLDA1, TOR2A, ZFHX2, UBAP1, GTF3C5, GSDME, GSTA4, MYO16, ALDH3A1, PHOSPHO1, SLC10A3, FBXO2, CD63, GNPDA1, ATP8B3, DPEP1, SEMA6B, ITGB5, DDIT4, LRRC14B, ATG9B, ITPRIPL2, CHPF, CFAP74, ICA1, MRGPRD, ENHO, RAPGEF3, CAMK2B, GNA14, CD300LB, HMGA1, PTGES, SHANK2, CSRNP1, CYB5A, OGDHL, RASGEF1A, ADCY7, MFAP3L, MRM3, ATP6V0A4, ENPP2, COL18A1, LAMP1, GRAP, BDKRB1, FBXL15, CTSL, CHPF2, RFLNB, ENTPD5, VWF, FAM186B, ERO1B, CSTB, GSTO1, AMIGO1, TNNT2, GREB1, GSTP1, ALOXE3, OIT3, WFDC3, LAMB1, NOTCH4, GPLD1, ZNF750, CLDN15, GNGT2, RAP1GAP, GRHL2, CTSA, FEN1, MGLL, SYNGR1, SMYD1, TMEM132A, FGD2, TNFRSF1B, SEMA4A, GALNT15, AMPD3, TSKU, CTDP1, TLR7, CCL11, NCKAP1L, FGFBP1, CFAP45, GAA, LAPTM4B, XDH, F2RL1, TMEM158, ATP9A, CTSD, SBK1, UNC5B, IL27RA, GPR149, LACTB, ZFPM1, BMP6, EXTL3, OSGIN1, SIPA1L3, SIX4, ADGRF5, ETV1, OLFM1, SORCS2, CAT, FOLR1, SYNJ2, PTGES2, VMA12, TMEM38A, SLC46A1, ORAI2, IGDCC4, PIK3R3, DGKZ, DUSP4, S100A14, ATP1A3, ANGPTL2, PABPC1L, TXNRD1, ZSWIM4, FBXL22, ATP13A2, CYSTM1, MYLK2, H2AJ, GSTO2, NEU1, IL16, CDCP1, LIF, CD93, NUDT6, ABHD4, NAV1, TM4SF1, GLYAT, RBKS, TMEM179, CCDC87, PTGIR, MEGF10, MFSD6, PAQR5, IER3, NEURL3, CBR1, CCDC63, GCNT4, IL12RB1, GPC1, CALR3, S1PR4, VGF, NQO1, GBE1, MCTP2, NWD1, TCIM, FLCN, AQP3, NEK10, TDRD6, SQOR, IKBKG, CYTH3, TYMP, SLC39A4, KLHL30, CYP26B1, PCDHA9, ABI3, SNTA1, CSRNP2, GLMP, FTH1, RNF183, BAALC, KLHL21, SLC15A3, NOXRED1, ACAA2, OLR1, FAIM2, SHKBP1, CREG1, CDK2AP2, CDH23, TRIM29, HLF, TNFSF9, HDAC9, SLC8B1, GCHFR, SLC66A1, DTX4, CDH24, MAB21L3, ITGB7, SLC16A5, FGFR1, HSD11B1, GPR84, ORAI1, ITGB3, PIEZO2, NFATC2, SRXN1, TEC, FMNL3, HSPB8, LAMC2, BLVRB, TMEM229B, LCP2, SNX20, IBA57, ALAS1, CLBA1, NLRC3, SQSTM1, TMPRSS7, PROCR, MEP1A, LEF1, ACAD11, LIPA, MC3R, SLC19A2, EPPK1, DNMT3L, HSPA1A, TUBA4A, DUSP6, JAKMIP3, MBP, RBPMS, IGFBP4, CBR3, FSCN2, PCDHGA1, RAB20, LVRN, LAYN, PRR7, HEATR1, MINDY1, PKP3, HAP1, GPATCH3, COL17A1, ELAPOR1, ABCC4, SPEN, SLC43A2, CCL2, INHBB, SEMA4D, GPR153, ADAMTS7, COLEC11, GSTA5, SWSAP1, MARCHF10, FOXF2, SLC6A7, GPR137B, FMNL1, CCNO, ANKMY1, ABHD8, GSTM1, GLA, LRIG1, APCDD1, PECAM1, CEMIP, NPHS1, PGD, CD53, CSPG5, DEDD2, SEMA7A, DUSP2, AOC1, UBTD1, RBM38, ZDHHC14, CELSR2, TGFB1, LRP8, THEM6, CMKLR1, FURIN, FYB1, IL4R, GCH1, RBM15B, KCNK2, WDR81, RORC, PNPLA2, IRAK2, CCL7, UAP1L1, SLC2A6, ALS2, M1AP, CD300A, SERP2, BAX, ARL4C, DYRK3, SPTBN4, SLC22A23, ANKRD66, ARHGAP24, SSTR5, MYH11, UBE2O, PTRH1, FAM220A, CTSH, KRT8, AXL, FGD3, AGRP, AQP8, SAYSD1, CASTOR2, ACKR2, MMP3, DPP7, ARHGAP22, PRTG, IL33R, PLXDC1, NID1, ATP8B4, LYPD6B, STRA6, IGSF9B, CXCL16, ARHGAP45, IL6R, TRPV3, FER1L6, CCDC194, SMYD3, ABCC2, ELFN1, SLC20A2, LTBP1, TOB2, RASGEF1B, CUEDC1, INPP5D, SEMA5A, FLVCR1, TOGARAM2, CTSW, WFIKKN2, SLCO4A1, RITA1, COPRS, A3GALT2, ARC, LRP10, KCNAB2, TEX14, CPM, LTBP3, ENTREP2, TESMIN, TMC8, SLC16A10, NOS2, THBS2, CEBPB, BDKRB2, TBXAS1, SYT17, ENTPD2, FAM20C, FNIP2, GSTA1, TNS4, E2F2, CCR7, ADGRA1, LGR6, GSTA3, INKA1, ACOX2, PADI2, KCNK15, SPN, SLC6A6, INAVA, GALR2, PIK3R5, NTN1, ANGPTL4, ADAMTSL2, WNT7B, TECTA, TENM4, DNAJC12, ATP6V0E2, GCLC, PRKAR1B, SYN1, ETV4, HMGA2, OBSCN, DRC9, KDSR, PRDX1, TNFRSF21, RHOBTB2, CCL8, IRS2, SRPX2, RDH10, SLC11A1, ACP3, OXTR, SLC48A1, PTGS2, DUSP9, NUDT15, DMTN, MIMS2, CADM4, RAB5IF, NLRP3, SLC17A5, TPGS1, TAF6L, ABCC1, ESD, TYK2, PMEPA1, PTGDS, TALDO1, SHC4, TEX2, ASIC1, SYTL3, MMD, ETV5, GSTA2, RAP1GAP2, MAST1, LGALS8, ZXDA, P2RX7, DNAJA4, ST6GAL1, ETHE1, MILR1, DERPC, ATP8A2, LIPE, TBC1D2, MROH1, SPRED2, NECTIN1, CD68, ANKRD9, IL18RAP, TRAF5, PCDHGA9, TMEM156, ARHGAP44, LRRC24, FRAT2, LAMA3, SLC35E3, FAM180A, HOMER3, TGM3, CSF1R, ITGA10, ENDOU, PPCS, DUSP3, KANSL2, PLET1, PTPRN, CTNS, ETS2, INSYN1, MC1R, VPS11, CHST15, SGSM3, ASB4, NRXN2, RALGDS, SLC16A11, DUSP1, P2RY14, BPGM, ITGB2, SLC1A2, SPRY4, DDN, CLDN9, UBE3D, SMCR8, C1QTNF1, FOXQ1, CD33, CAMK2A, KCTD14, HMOX1, CFAP161, GDPD1, ZC3H12A, CRY1, GSR, NES, NAGPA, PTPRE, PTGS1, KRT76, AKNAD1, SGPL1, GCLM, MYO5C, MRPS6, ANGEL1, CTNNB1, HMGCS2, CRACR2B, NXPE4, CPT1A, DPT, PCDHGB6, ARAP3, ODAPH, FTL, ACOD1, SLC20A1, JUP, UVRAG, IL17RD, MAPKAPK2, SLC5A3, ASGR1, TMEM202, PLIN2, GIPC2, PLA2G4A, GDNF, HYOU1, SLC40A1, TNFRSF9, ABCB6, GFI1B, FOSL1, ACSBG1, ADCY10, RAB43, NPC1, SLC45A4, SCO2, PLEKHG6, GALK2

Column: PTR-40-6154-s001.xlsx-Sheet1-Unnamed_185
Genes (1402): ATG16L2, PDLIM5, PAPOLB, ANKLE1, KCNRG, CBX3, ATF3, PCMTD1, CD46, DCHS2, EBF3, OXR1, PRPF40A, VIM, TSC22D2, IFI44, NSD1, PPEF1, PTAR1, CHIC1, MARCHF7, CLEC2D, RNF6, P2RY6, F8, SPIB, PRICKLE1, DCLRE1C, DENND2D, FGF2, PCDHGC4, TATDN1, NHSL1, CEP112, TASOR, PNRC2, TMEM72, CENPE, SMC4, YTHDC2, SPOPL, STX16, TXLNG, MOSPD2, GDA, HPF1, PRPF38B, PRX, IKZF4, OFD1, VPS13A, RPGRIP1L, PDK1, SLC16A4, LLGL2, HMGN5, TENT5A, DHRS9, CCAR1, RAPGEF5, PPP1R3C, RIF1, APLN, CEBPG, CUL4B, PHIP, ORM1, CDC42BPA, PEG10, NKTR, UVSSA, BCL11B, PROKR1, SKA2, PGK1, CLU, ARSJ, STYX, CPA1, COL8A2, ZNF260, USP34, TMED5, PGGT1B, NPNT, SP100, LRIF1, MCAM, BMPR2, ZBTB16, ADGRD1, RAPGEF6, FUBP1, RORA, ID1, DCN, ARL14EP, ALDH1L2, LCAT, RSF1, FOXF1, SUSD2, LMOD1, RIGI, VEPH1, TAF1D, NR1D1, ANXA1, CYB5R1, ATRX, RESF1, KLF9, LRRC55, EPRS1, RMI1, GULP1, STARD10, EVI5, ANGPT1, GPR88, PRRG1, KIF20B, CCDC141, TNMD, TANK, MYEF2, PYROXD1, DUSP5, PLCB1, HSP90AA1, CXCL12, PLOD2, AKAP5, ATAD5, MND1, RPS6KA3, NFIB, CHN2, SOCS2, PHF20L1, APC, SULF2, MFAP5, RGS5, NFIA, INHBA, HYCC2, PRSS53, MX1, KRT13, IL31RA, F5, LYRM7, ROCK2, C3, FNDC1, GDPD2, VGLL3, ESRRB, USP16, COX20, SNED1, SCOC, RNF213, RBP1, CDC73, ATP11C, ADGRL2, DRP2, CCDC73, CEP55, PHYHIPL, ABHD18, NPAT, CMPK2, RSAD2, TSPAN2, FAM162A, CHADL, MPP2, STC2, MTERF2, PLAU, GBP3, HK2, SPON2, PELI1, CNGA2, FCHO2, U2SURP, SHOX2, PARPBP, PPP3CA, UBE2L6, NR2F6, CLMP, RIPPLY1, LXN, PITPNM3, ADAM23, FST, NR2F2, H3C14, DEPDC1, CPAP, NPHS2, CCDC122, RABEP1, KRAS, APOBEC1, SLC7A5, PRRX1, SEPTIN7, CDKL5, RECK, GCC2, ANKRD49, NUSAP1, TPR, KLF2, RNASEL, ONECUT2, IDI2, LRRC17, USP25, ABCA9, DLK2, SNX13, CACNA1A, OXCT1, CETN3, NHLH1, FNIP1, SASS6, BAIAP2L1, YES1, ZBTB41, H2BC9, SAMD9L, CELF2, YTHDF3, LEKR1, RLF, DDR2, PPP2R3A, PPP4R3B, RAD54B, HSBP1L1, RO60, ITGA2B, POLQ, ITGB3BP, RHOBTB3, PLA2G4B, ZCCHC7, SVEP1, ZNF292, S100A11, FADS3, TGFB2, PPWD1, TDRKH, SSB, RALGAPA1, ZMAT1, GRAMD1C, HOXD4, ZKSCAN2, ADAMTS6, GBP2, PPM1K, ID4, COL8A1, SNAPC3, CCSER2, BOK, NAALAD2, LUC7L2, DDX10, SMIM10L1, GATA3, FMOD, CPEB2, PKN2, HOXA3, CASP14, RGS8, FZD5, ATP13A3, NEGR1, ATOH8, QKI, SLAMF8, BNIP3, ABCA1, DRC8, DKC1, TMX3, MT-ND2, XK, UPRT, KRT7, ACKR3, CEP83, ITGA1, ITGA2, PRSS27, TMF1, ATAD2, TMEM184A, IMPACT, ORM2, SLC25A32, RSBN1, TIMP3, PDE4B, APPL1, ANGPT4, FRK, ZDHHC20, CHM, BTBD8, SLTM, GGT6, DDIT3, GADD45G, LPP, TMC3, UGCG, PLCB4, TM6SF1, CEP192, GPR160, CNGB1, REV3L, DDX60, COBL, CFAP97, DGKI, FXYD1, KDM6A, EIF5A2, DIAPH2, ZNF148, SETD2, DSEL, PID1, PAK3, SLC25A40, TMEM106B, ZSCAN30, GLS, ADHFE1, PIPOX, PLEKHA6, CASP12, EXOC5, MTCP1, RASA1, NRBP2, FMN1, KLHL28, SYCP1, TPPP3, SLC7A1, LPL, HMMR, MTM1, CENPQ, CNGA4, SMC6, GRPR, ENOX1, ESCO2, MMP13, MBNL3, SOX11, CEP295, ARNT2, TOGARAM1, CAV2, DMXL1, PLXNA3, CUL3, ZEB2, KIF5B, TET2, CCDC112, SHCBP1, XIAP, MATR3, WAPL, PKNOX2, SLC17A9, INTS6L, RPE, DNM1L, SMC5, SLC16A3, TRIM33, CCN2, ESCO1, HNRNPH3, RAPSN, MTHFD2L, MPHOSPH10, PWWP3B, MAP2K6, SCAPER, MSS51, TPI1, ARL4D, MUC2, RADX, GUF1, UCHL5, ODF2L, THBS1, VLDLR, SLC18A2, WNT2B, PCDH18, P2RX3, BCLAF3, MYLK, SP3, HAUS3, CACNB4, ZFP37, ADCY1, RAB27B, CCDC18, IGF1, AKAP12, ZRANB2, ZC3H7A, LIN7C, RCSD1, CHML, PKHD1L1, ESF1, SRSF10, MUCL3, IFT74, ZBP1, RAP1A, TEX9, ASCC3, MEIS2, CEP290, TMT1B, PDE8B, SBK3, NOD1, THOC1, EFCAB7, EFCAB3, SOCS4, ARMCX4, RAB30, ERBIN, GREM2, CDO1, PPL, RBM26, SERINC4, CEP170, LUC7L3, SV2A, FGFR2, CEP70, HTATSF1, GLT8D2, GADD45B, SPATA9, SHPRH, KYAT3, CHD9, MYO9A, STX1B, PYROXD2, UPK3B, TTK, GRIA1, PNISR, ARID4B, PLXNA4, FMR1, CLDN19, MINDY2, GSTT1, TLR1, PNLDC1, VEGFD, COX6A2, UBE2V2, WNT4, ALMS1, CAAP1, MYL6, CCDC80, VMA21, SLC25A36, MAP9, NOP58, GOLGB1, CRYGS, HELLS, BCAP29, KRIT1, UPF3B, ZC3H6, SH3RF2, PTN, RASSF4, CAST, OSBP2, IRF7, CASP8AP2, DMTF1, LGALSL, MBTD1, CLMN, FHL2, ZBED6, RTL1, LNX1, STK3, CLDN2, WNT10B, ANKRD24, RASGRP3, MNS1, TCEAL9, CFAP36, CCDC8, CDC50A, COL28A1, TMSB4X, AMN1, NPM2, CACNA2D1, GPR173, ASPM, LRRN4, LARP4, CTH, SLC39A13, TBC1D8B, N4BP2, ZBTB20, SPARCL1, FAM135B, ARL5C, CWC22, NOX4, ELL2, FSBP, BBX, ECT2, PTPRF, CENPF, NPY1R, SAMTOR, CALML4, POSTN, ZDHHC21, GFRA1, BRCC3, DHX58, ALDOC, SPTBN1, TAGLN, LMBRD2, ZFC3H1, DACH2, USP9X, CHAC1, PDZD8, ARHGAP20, HERC6, WFDC12, DYNLT3, ATP11B, NAPRT, IZUMO4, GPC4, CENPC, ANXA3, HP, LGALS4, SMAD6, RGS2, CFAP100, RAB39B, DHX36, SENP6, MOB1B, SHOC2, SNAI2, SGCD, SEMA4G, MFSD2B, THSD7A, TNNC1, HDX, ERCC6L2, SYNJ2BP, PI15, CRIP1, CKLF, MCUB, P4HA3, OSR1, MYSM1, LFNG, TMEM191C, CELF5, ACTA1, GDPD3, RARRES2, NXF3, GABPA, ANLN, NEB, RBP2, OCIAD2, PDP1, COMP, AIPL1, GPC3, JRKL, F11R, MYO15A, SPATC1L, PTEN, PRKAB2, CCDC152, LNPK, TSGA10, GPC6, APLNR, TNFSF18, LRRC39, SMC1A, PRUNE2, PARP14, AP5M1, DTNA, TNNI3, FAT4, SWT1, SCAI, OGN, UNC13C, RANBP6, PNPLA8, PPP1R3B, CTDSPL2, NPR3, SYCE2, G2E3, MAF, IGF2, ELMOD2, NRG1, APOD, KIRREL3, NOL4L, TUT4, IPO7, TIPE1, P4HA1, ERRFI1, TTC14, CDON, CEP85L, ITIH2, ME3, NDRG1, EIF2S2, PDE1C, PRPF39, MIOS, H1-5, GARIN1B, ZC3H15, SLC1A3, CDHR1, FAM241A, OGT, LDHA, CCDC148, MKI67, ANKRD1, ODR4, ABRACL, NCKAP5, RTN4R, ZFHX4, KRT83, BAZ2B, BBOF1, AMT, RANBP2, MEF2A, RB1CC1, CEP162, ABCB11, SENP7, GBP7, ZBTB26, SELENOH, AP3M2, TOP2B, SAMD5, CFAP46, ARHGEF15, TLR3, SLC12A2, QSER1, PLK4, MED13, EPHA4, USP18, GPBP1, PDS5A, MICU3, HOXC13, SORBS2, FILIP1L, H4C12, MAP2, MARCKS, HACD1, SOAT2, FABP5, PTBP3, SH3TC1, STAT2, L1CAM, PLK2, ARID4A, CACYBP, NCALD, TRIB3, NIPBL, DUSP8, HDGFL3, NBN, ACTA2, SANBR, THAP2, RBM41, RBM39, RABGAP1L, B3GNT6, RASL11A, SMC3, MAMDC4, PGBD1, RNF32, RBMS3, PNN, YME1L1, H2BC6, XAF1, MDM4, NUCLEOLIN, IFIT3, MPP7, JMJD1C, IL6, PDE2A, CHST3, SMCHD1, MTSS1, PLAG1, SFRP2, NPAS4, WWP1, ADAMTS1, NID2, UBA6, SLC5A8, SCN2A, ECM2, SMAD9, ASH1L, HPS3, MBNL1, MID2, AXDND1, FAM107B, PTPN13, ALPK1, STX11, OAS2, XPO1, STXBP3, GMFB, AKAP11, RGS11, LPAR4, TFAP2A, UTP14C, KTN1, STAG1, DRAM2, LGI4, AP1S3, ARHGAP29, COPZ2, JAK3, DLC1, WT1, EIF3A, TMEM184C, SERPING1, TRAF3IP3, UBA3, CSPP1, SCN7A, VPS37A, CFP, TBX15, RGS4, SULT1A1, TFPI, SMARCA1, SREK1, ZFPM2, CCDC88A, PDE6B, PBRM1, KIF11, RBM27, VPS54, PHF19, RASSF2, YAE1, CISH, MASP2, DNAAF3, ZBTB33, SELENOP, TCEA3, RAD50, CARNS1, ANK2, BLZF1, DEK, DMXL2, ZFP62, TAF15, DLX1, RBM25, FYTTD1, LRRC71, COPS2, PCF11, MANEA, ZHX1, ITGBL1, KNL1, SLC35G2, CTBS, TASOR2, KBTBD8, TTLL3, CCDC186, CAPS2, RNPC3, MPHOSPH8, CEP135, TRPV2, TYW5, CP, SUCO, KIZ, H1-4, SYN3, SLC10A6, ARHGAP11A, ARHGAP12, OSBPL8, DNAJC2, MIS18BP1, MAP4K3, VDR, VCAN, TUBB2B, STRN3, TMEM161B, WASHC4, ANKRD13D, FAR2, ORC4, CAVIN2, FAM228B, IKZF2, FAM76B, SCLT1, RPS6KB1, SLF1, ZFX, DYNC2H1, RBMS1, S100A7A, SORCS1, DPY19L4, PPIL4, SSC5D, CIP2A, FOS, PNPT1, HIGD1A, DLK1, EMSY, PALS1, MID1, TAX1BP1, CCDC17, KCNN3, UGGT2, AMOTL2, NBEAL1, PLSCR4, ADAM33, ARHGAP5, ELOVL6, FNBP1L, ISG15, ZC2HC1A, ATP1B2, LCA5L, ZFYVE16, WNK3, PPIP5K2, TNFRSF18, TLE2, SCRN1, HCN3, TCF4, LCORL, CNTRL, PREX2, COL20A1, ERO1A, ECSCR, PAPPA2, CXCL10, LAMB3, PLA2G4C, NPPB, PFKL, LNPEP, ESYT2, MAPK12, FAM199X, RBBP8, PAPSS2, ZKSCAN8, ADAMTS12, USP53, IL1RN, ACVR2A, VCAM1, STBD1, CCNL1, STAG2, GAS2, NCAPG, TRPV1, NHS, DBT, PSIP1, SETX, EFNA5, S100B, CCNE2, FAM135A, OSTN, FAR1, FGF23, KIF18A, DRC2, NEMF, NOTCH3, UPF2, TRPM5, PLSCR2, S100G, SERPINC1, EMC2, TBC1D32, TAOK1, COL5A2, TGFBR3L, RGS16, PRP4K, BDNF, DNTTIP2, ACTG2, PTPN4, TSLP, EDN1, HACD4, ADAMTS15, PRKAG3, ID2, ID3, TUBB3, EIF5B, ACADSB, TRPS1, CCDC15, JAK2, CPLANE2, EEA1, OMD, CCDC47, SPACA6, ACBD5, DIAPH3, ATR, UBE3A, CHD1, PPEF2, CHPT1, GBP6, SFXN2, CLVS1, NHSL2, AK4, NTRK3, CLK1, MGA, TAF9B, ASAH2, CPEB3, ICE2, BRWD3, RNASE10, MARK1, ARHGAP18, PDGFRL, DCUN1D1, DDO, IREB2, FKBP3, BRCA2, NCAM1, MBLAC2, CHMP4C, SLK, ARFGEF1, GRB14, PHF3, P4HA2, ASPN, C4B, TOP2A, DZIP3, APBA1, HCFC1R1, PURA, USP15, BLM, B3GAT2, ADAMTS5, RPGR, KIF15, SPATA1, GBP4, HTRA4, FAM169A, RSBN1L, ANKRD37, CATSPER2, HGF, DCLK1, SH3BGRL, SEC62, TTC3, ZGRF1, RSRC2, ADRA1D, SRSF5, CCN1, MERTK, SMARCAD1, GREM1, CLOCK, THOC2, POPDC2, STAT1, PRND, PLAC8, RBBP6, ARMC2, INTS6, H2BC4, SMARCA5, CCDC66, ETNK1, PCOLCE2, DQX1, SP4, MAN2A1, FER, PIK3C2A, KLK14, RNF170, CDKN3, RFX3, AP1S2, COL4A5, PYGO1, SMC2, ZMYM5, NLRP2, SLX4IP, PLXNB3, LIMS2, INPP1, TMTC3, NEXN, EPB41L4B, PPP1R12A, MAML2, PRELP, CYP4B1, BRAF, KLF12, POLA1, MYO5A, TBXA2R, SPATA20, RTN4RL2, CDKL2, SLAMF9, NSRP1, CEP350, ATP2A3, ZNF445, SLC8A1, ULBP1, ROCK1, ADAM9, IRAG1, AGO3, RASA2, MMP17, RRM2B, S1PR1, FZD4, CPEB4, LRCH2, H1-3, SYNE4, LCP1, EHBP1, CCL20, SYAP1, GPR137C, TSPYL4, BDP1, NOL8, FAM161A, CREB1, SENP8, CRIM1, CCNC, GEN1, RC3H2, TBC1D31, SEMA3C, CALCRL, MLLT3, FBLN5, CAV1, NEK1, PARM1, HNRNPH1, ACOT11, IGIP, SELENOT, MT-ATP8, CORO2B, PDE5A, FLT3LG, HLTF, KLHDC8B, NAMPT, HECTD2, PSD4, DOCK11, NAA15, CDC27, DEPP1, TCP11X2, PHYHD1, ZUP1, CCDC82, CDH11, EGR1, SHROOM3, ABCA4, RAB11FIP2, TAB3, CCDC138, FBXO48, IGSF9, ESR2, DDIAS, FHL1, SLC1A5, LIG4, SRSF11, SCG5, TRPM7, PRELID2, IFIT1, SH3TC2, CNOT7, SNX32, PHYHIP, SELENOW, KMT2E, SPA17, LIMS1, APOL6, LCTL, NPM1, SLC16A6, HOXA2, ZNF431, RTL5, SAA2, SYNM, MAGT1, DNAI4, STC1, HAUS6, CNTLN, SERPINB8, GNAQ, ATXN7L1, PPIG, ELAVL2, GDAP1L1, TRMT13, PLEKHA4, TIA1, PGAP1, BOD1L1, PKP2, SUV39H2, SEPTIN11, SKIC3, HOOK3, MT-ND5, TOP1, KRT15, ABLIM1, TMEM45A, RUNX1T1, SLC7A3, MYCBP, ATXN1, TINCR, PSD3, WRN, ATP2B1, ARGLU1, MBNL2, GARIN1A, PTX3, LYSMD3, TRIM23, LRRCC1, ABCB7, ITSN2, DPF1, MACF1, RNF141, HSP90B1, EHF, FXYD3, PIBF1, LOX, ABI3BP, NDC80, CYP11B1, ARHGAP33, LZTFL1, PMS1, ARK2C, IFT81, MAPT, GPR176, CDSN, RBMX, HIF1A, GABRE, SAMHD1, KRT81, EBF1, CASP4, RP2, MAP1B, GPR17, CD274, MTMR7, NPAS3, PAXBP1, AHR, DGKH, ATM, RFC1, RTP4, PRG4, NCAPG2, RBIS, ALDH1A3, CCDC34, PDS5B, FHIP1A, PPARGC1A, ENPP5, ANKRD26, KLF6, FXR1, MEGF6, FAM124A, APLP2, CHRD, CFAP69, CWF19L2, CD2AP, CKAP5, TRIP11, JAG1, BCLAF1, H2AC11, MYL9, BUB1, SMIM15, SACS, RND1, POLR1F, MX2, PDE1A, CBLN3, SUZ12, ATAD2B, NREP, ANKRD12, NOG, DNAJC21, AKAP9, ADAMTS16, MT-ND6, UBXN2A, KANSL1L, GAS6, GHR, CCDC169, ALKBH8, REXO2, SMOC2, MAP3K2, HAS2, C1GALT1, ALDH6A1, LRP2BP, ETAA1, MYBL1, NUP210L, ADGRG6, RWDD3, KRT19, EIF2AK2, OAZ3, CFAP210, CENPK, KDM7A, MAGI3, PCM1, SULT6B1, PPP4R3A, ZBTB37, FAM107A, PRSS23, VCPIP1, GBGT1, MASTL, COL1A2, AK5, TERF1, CCDC39

Column: PTR-40-6154-s001.xlsx-Sheet1-Unnamed_186
Genes (1365): TMEM160, TYMP, MON1A, EEF1D, TMEM164, DBP, SIX1, TRAPPC2L, MAP1LC3A, TAF11, KRT8, TMEM219, UNC45A, CCN5, PSMB1, KDM4B, ATP6V1F, ACOXL, IL34, PAFAH1B3, CEBPA, SVBP, DYM, GPX4, GEMIN7, DTNB, EBP, PHYHD1, RPSA, HINT2, KLC4, DPEP2, EIF3G, SRPX2, RHOG, BCKDHA, WBP1, COXFA4L2, KYAT3, HS1BP3, HSPB2, DGUOK, TMEM231, COX4I1, CLDN9, EVA1B, CTSZ, LARP6, COQ9, MORN2, RAB11FIP5, DPM3, FAM221B, SLC39A3, SLC35B2, PLBD2, TMC6, TKFC, CCND3, DPT, MRGPRD, NR1H3, PTOV1, TTC38, CNNM2, TMEM44, RDM1, GBA1, DGKZ, VIM, PCDHGB4, PLXDC1, GNPDA1, RAB29, WNT7B, PIR, STRA6, CAMKMT, DNAJA4, LRIG3, NDUFB7, TBC1D22A, ZNF496, ABCA9, SMIM40, RAB34, SEC24D, CYB561D2, FUCA2, RPL35A, TADA3, OSBPL5, NHERF2, MINDY1, FBLN5, SEC22A, PPP1R14B, GPX7, DPEP1, POMGNT2, RIT1, H2BC12, HINT1, ENPP1, PSMB8, SYNC, FBXO6, ANGPT4, WNT6, RPL23A, FMNL3, DDAH2, BCAS3, NAT9, ARMC6, ANGEL1, DPP7, IL17RC, SERPINF1, EIF3I, NATD1, PLPP2, TMEM119, HDDC3, NADK, TPT1, RPL22, AP5B1, BRK1, ROM1, UPP2, VKORC1, FBXL8, GYG1, CRYAB, IMMP1L, PIK3IP1, RTL8C, SPHK1, PIH1D1, TMEM205, SMIM14, VAT1, MAF1, STX8, PPIB, METTL23, TMEM158, MARCHF3, RPS14, TMBIM4, NEDD9, GSTO2, RPL35, MCAT, CTNNB1, CAPG, SDF4, MCRIP1, HYAL3, PIK3R2, PTPRH, SBK1, NME3, GARIN5A, FBXL6, PLOD1, MYDGF, NAGLU, DMAC2, SAA2, PEPD, TNFSF12, TEX264, FZD8, TANGO6, MED16, MSLN, TXNDC5, TKT, ZSCAN2, CACNA1A, HMOX1, EOLA1, RPL32, PLSCR3, NDUFA7, FBXW9, SCAND1, RNH1, CDKN2C, PEX6, YPEL1, JUP, MAN2B2, RCAN3, CFB, SLC29A1, ABHD8, PGLS, CTXN1, HOMER3, RPL39, PRXL2A, PMM1, PCDHGC3, KISS1R, CD74, TSPAN11, ANKRD9, MUL1, FLCN, H4C1, COG4, FAU, CAPN6, PPP2R5A, PPM1M, OXA1L, THAP4, MLYCD, CLEC11A, SQSTM1, COL11A1, STIMATE, CHCHD2, RFLNB, COL3A1, SLC8A2, B9D1, RAB40B, EEF1B2, DMTN, SELENBP1, S100A13, DUSP28, DCAF4, CCT4, EHD2, TLE5, ATXN10, NTN3, AP2S1, NBL1, SPSB2, RPS7, CHMP1A, GPHA2, GMDS, HDAC11, ACP3, RAB43, LIPE, TOM1, LRRC41, FZD2, TNNI2, MRPS23, NREP, CRYGS, EIF3L, PAQR8, MERTK, HMG20B, STEAP3, NTPCR, SPATA20, RAB1B, VEGFB, CHURC1, CIB2, GGA2, GPATCH3, LCMT1, MRPL30, FAM174A, GOT2, C8G, GABARAP, ACSF3, KIF9, PCCB, NAGPA, GRN, MAZ, DIPK1B, GM2A, MAMSTR, PTH1R, EEF2, INSL6, SYNGR1, ICAM5, NDRG1, OSR2, TDRP, DECR1, PGAP6, COTL1, WWOX, VPS8, RWDD2A, CACNB2, CLTA, RNF185, BLOC1S4, USP50, TGFBI, PLTP, ABHD12, ALAS1, RPS10, AZIN2, GNG7, DNAJC30, HSD17B10, CCDC22, THOP1, IFT46, ACAD11, BAD, LRP11, SIVA1, RPLP0, FIS1, SERGEF, SAPCD1, GTF2H4, PLEKHA7, PGD, IFITM10, MTFR1L, RBFA, SOD1, RAB3D, ATP6V0D1, SMOC2, ZNF423, LGMN, PPP1R13B, NUBPL, TGM2, FTH1, CRLF1, ANXA11, LDAF1, PDZK1IP1, SEMA5A, HRAS, JAM3, FBXL15, ZXDA, HECTD3, SIRT5, LSM10, SRP14, SORCS2, MARCKSL1, PRDX5, RFTN2, LRP10, CCDC87, LMCD1, NDUFV1, RPLP2, DAPK3, CLIP3, ZDHHC14, SCRN2, ARL4D, LAMTOR4, TMEM204, HDAC5, CORO1B, RNASEK, CSDC2, COMMD9, THAP11, NDUFB9, S100A16, MMP14, PIP5K1C, FAM234A, CPA1, SLC2A8, SEC61B, QDPR, HSPA12B, JUND, TNNC1, RASL12, FNDC10, TMED1, C12orf57, MANBA, FER1L5, SLC7A7, COA3, YPEL3, WDR27, LST1, GSTM1, CCDC194, PGAP2, SDF2, PTGFRN, CPE, NEURL2, DYNLL1, LRRN4, PI16, CREB3L1, KLHL21, CYGB, PRCD, SMIM1, NDUFAF3, ELP3, ZFAND3, MEGF6, COX7A2L, CTNNBL1, ULK4, TMEM141, PEMT, GSTZ1, TMEM98, ST3GAL3, ACY1, CCDC124, RP9, MEAK7, OLFML3, LRRC75A, SMIM26, TPGS1, MARCHF2, CXXC5, RPS15, PAQR7, TNR, CHCHD6, RPS16, HES6, RPS29, SERP1, MTCH1, NPHS1, FANCE, RBM15B, CSRP2, TBC1D13, PEX16, EMILIN1, MARCHF10, ASCC1, SORD, KHK, INO80B, MRPS16, GAA, NUDT14, NEIL1, RPL29, WLS, TMEM242, MMP15, UROD, NME4, BLOC1S1, RPS27, MRM2, MN1, PSMB10, RTCB, CAPN1, ADI1, SMYD1, LRRC61, PCBP1, VHL, TMEM115, POLR2I, TCF7, USH1G, ACACB, RPS21, TBCD, RPL13A, PARD6B, YIPF1, CREB3, RPL13, TEAD2, YIPF3, CCS, HPS6, MRPL9, PTRH1, CYB5A, NAGA, PLAAT3, TBC1D7, LPIN3, NINJ1, MOAP1, RHOB, MPST, BMF, FOXD2, RAB4A, ORAI1, SERF2, MARCHF9, NIPAL3, RPL37A, GPR149, KLHL36, TMEM202, ALOX5AP, PDLIM2, DEF8, GADL1, SH3BGRL3, LRRC46, SUOX, TZMP1, MCEE, FGFBP1, MXRA7, ABHD14B, ACVRL1, ANGPTL4, AP1B1, OPN1SW, ATP6V1G1, S1PR4, ATP5MC3, KPTN, ST3GAL4, OXLD1, RTN2, MVP, EPHB6, EEF1G, RPS23, PAXX, ZFPM1, RPS9, CTSD, TMEM258, MFSD11, MFGE8, AGRP, FBXO36, SLC35H1, RPS11, CENPB, CD63, NID2, NDUFA3, P4HB, CFAP410, RAPSN, TCTN2, MAPK8IP1, RPS18, CCDC8, ECHDC2, ACSBG1, NR1H2, CNPPD1, MROH1, MRPL34, ATP6V0E2, H4C9, ITPKB, BTBD2, NDN, MRGPRF, CAMK2N2, GALR2, HEXA, OAZ1, TTC36, IGF2, CLPP, ITGB5, MXD4, GAS1, GORASP1, TMEM192, ZMAT5, RPL41, MORN1, SERPINI1, MFAP4, TYSND1, MMP2, P2RY14, TBC1D17, ISLR, KANK3, SUGCT, KRTCAP2, HID1, RPL28, PRRG2, GRINA, BPHL, CRYL1, GASK1A, KCNN1, TBXA2R, SUMF2, RGL3, CALCOCO1, RPL18A, REX1BD, SH2D3C, VPS37D, NTF4, GBGT1, DYRK1B, MOSPD3, ITGBL1, SARDH, GSTT1, AIG1, POLR1C, LRRC24, UST, SARM1, IGFBP4, EIF3H, RPS13, PFDN5, FBXO4, FICD, RPL12, PLA2G15, SYTL1, EI24, RGS3, CLN8, RPL24, MYMX, H4C8, ACAA2, SERP2, MYPOP, NHEJ1, B3GNT9, ZC3H10, NAGK, ZBTB8A, PET100, PDK2, CMTM3, F8A1, SLC2A6, CUTA, NDUFC1, RBM42, BET1L, ATRAID, RBMS2, CDKL1, ACBD6, RENBP, TRAM1L1, ALDH3B1, ACAD10, PPP1R3C, ITGAE, RPL6, DCHS1, TRAPPC9, ALKBH7, LGALS7, DNAJC4, RTL8B, PINK1, GPR19, RPL3, CERS1, NUGGC, SCAP, TSPO, NFAM1, PSMB4, MPV17L2, MRPL45, SDHAF4, FMO5, COL6A2, MIEN1, GALNT10, RGS10, TSEN34, COA6, GPR20, SLC39A11, PNP, PXMP2, GIPC2, TSPAN3, GJC2, VPS35L, CRACR2B, RAB3IL1, RPL9, HSD11B1, NFKBIL1, NPC2, CNDP2, GATD1, MVD, TUBB2B, RPLP1, PHPT1, INAFM1, HYI, EIF2D, ZSWIM7, RPS27L, FTL, FKBP9, SLC25A23, MACROD1, LAPTM4B, IER5L, GSTA2, PSEN2, RCN3, PRCP, S100G, TOMM20, CTSA, IMPDH2, KCNK3, CRYZ, CLN6, P2RY6, UQCRH, LEPROT, MIF4GD, ITM2B, SHLD1, RUSC1, TMEM38A, VMAC, MGMT, C1QTNF5, CMBL, PRDX4, WNT9A, UBB, CARD14, CNPY2, CAPN11, TAF6L, TMEM203, SSR4, RACK1, PHETA1, FAM171A2, VPS18, NUDT18, ALDH5A1, ARAP1, PLEKHO2, SLC66A1, PLPP7, MAP2K2, GFER, AGT, METRNL, ZNF219, GPR153, RPS20, NDUFA8, PMEPA1, GPER1, TRPM5, GPLD1, EDF1, SLC27A4, APH1A, TGFB1, CAMSAP3, GNS, RPS5, MAP4K1, COPRS, SMIM19, SNTA1, TBCB, HMGCL, BCL2L11, AKT1, AP5S1, SOHLH2, EGLN2, MYO7A, TCN2, ABHD3, DTD1, RPL27A, SLC25A20, PNPLA7, PHETA2, MEF2B, TNNT1, AAR2, ARF5, NNMT, PARD6A, BRI3, PTGDS, IL4I1, DDT, ABHD4, IQCN, RPL10A, NOS1, ACTN3, ACOT11, RPL18, CDC42EP4, AKT1S1, NAXE, SKI, PLIN2, SLC40A1, GATD3, TMEM150A, NUDT6, ADAM11, RPL31, ASL, GABARAPL1, ATP5MG, ATP5F1E, PEF1, CTDSP2, TXNDC16, DMRTA2, COLEC11, PTCH2, TMEM256, SLC48A1, RPS15A, TSPAN6, NR2F6, TOR2A, FUNDC2, ENDOG, PCDHB13, DRAP1, FSCN2, FOLR1, ACD, SULF2, RPL34, UBAC2, DYNC2I2, BORCS5, PCDHGA1, PCYOX1, EEF1AKMT4, TAX1BP3, PLIN3, HIGD2A, GARNL3, UQCC2, NUDT8, CHCHD10, CFAP300, SPR, SMDT1, RTRAF, TMEM37, MYL4, TRPV2, EEPD1, RAB37, GSTM5, SLC25A1, SIRT2, SAYSD1, ARSA, GAS6, FARP1, PCDHGA10, BFSP2, EIF4B, WDTC1, SELENOM, OSGEP, MGST1, CDC42EP5, SLC25A39, CUL7, FADS6, SMIM20, ERGIC3, ATF5, UAP1L1, RTN4R, RPL36, DDRGK1, MVB12A, GRB10, COL1A1, GAMT, DBN1, CTDNEP1, MFAP5, GPR180, SCO2, ATP1A3, IAH1, MIMS2, CDC42EP1, ADAMTS15, GNE, SEMA6C, FXYD1, ATP13A2, LRIG1, TMEM42, PRR5, TYW1, SDCBP, FDX2, RPL36A, COMMD2, UNC45B, FARS2, URGCP, RPS4X, AGPAT4, OLFML2B, NDUFB5, SLC35D4, GDPD1, CAVIN3, DEDD2, NDUFS2, ACOT1, ARPC1A, RPL27, CLBA1, LRRC28, BCL7C, ZNF394, HSPBP1, SEC61G, EIF3K, PSMG4, UNC119, MOCS1, EEIG1, CDPF1, MAP2K5, ADAMTSL2, SLC41A3, OPLAH, ITM2C, LOXL1, ZNHIT2, PDZD4, PTDSS1, LTA4H, TPRG1L, TRIM45, FAM180A, ALB, FKBP8, RPS12, GMPR, SDHAF1, PGAM2, AVPI1, NDUFS8, DDB1, RPL38, CTSK, HTRA3, TRMT112, PLPP1, NME2, TCP11L2, DNAL4, ACKR2, RPS28, SLC67A2, DNM1, NUDT16L1, NOP53, AAMDC, TMEM86A, HLX, VPS11, HSPA1A, HEXB, ARHGEF19, CPT1A, COX6B1, OAZ2, INKA1, ATP6V0B, UQCC3, B4GALT2, CCT2, PGPEP1, FAM13A, CDK2AP2, FAM89B, PTGES2, B3GALT4, RPS3, DTX4, HSCB, EBPL, RPL14, CYB5R5, LAPTM4A, CLDN2, RHOD, TBKBP1, S100A4, UBXN6, GABARAPL2, PTGIS, RPS27A, ELOF1, ENTPD2, PCDHGA6, RPS25, FGD2, ROMO1, HEBP1, DNAJC12, SLC25A10, FCSK, BORCS8, COX19, RTL8A, DLGAP1, CHPF, ZBTB3, ADPRH, COPG2, FBLN1, ALDH4A1, GNG11, BCS1L, APRT, COX5A, SMYD3, NDUFA6, CHADL, BOLA1, PRAM1, CTSH, ATP5PD, POLR1D, RPL15, PEBP1, TSPAN4, H2AC18, FBXO44, NDUFB1, APBA3, MORN4, COL8A2, GNB5, NUDT22, NT5DC2, MMP9, BORCS6, POLD4, SACK1H, FOXO6, PTDSS2, EEF1A1, LIMD1, ACOT7, FUCA1, IMP3, GALNT4, UFC1, H1-2, PLEKHF1, FHL2, GSTO1, MRPS34, RNASE10, INCA1, UBA52, PDCD2L, AMDHD2, KLF2, SGCA, EFNA4, THRA, IGFBP6, TMEM106C, IFT27, GP1BB, MRGPRE, MRPL11, FAM107A, FOXO4, TOMM7, GRTP1, KCNK15, HOXD9, SHF, C1QTNF12, RPL30, PCDHA9, ALDH2, ATP5MC2, THNSL1, ATG101, CTSW, ADAT2, SURF1, LRRN4CL, POLL, H2AC19, CBR3, CCNI, RASA3, ARFGAP3, ADCY7, DACT1, OGFOD3, CDK5RAP3, BLOC1S5, HS6ST1, ACAN, YIF1B, PRKN, SPG21, FOXD1, KCTD14, TRIQK, INPP5D, ADCK2, PCDHB9, ROPN1L, ENHO, PLAC8, GPR88, ITGB1BP1, COX7A2, SNX21, EIF3F, SPSB1, GIPC3, PNPLA2, USP3, NDUFS6, IFT52, CACNB3, VPS51, CRISPLD2, WDR89, IRF2BP1, GFRA1, GCAT, ACOX2, OSBP2, WDR6, H3C15, MOCS3, RGMA, DPCD, RETREG2, CST3, FCGRT, IP6K3, PLEKHG5, FBXO2, AK3, SLC38A7, RABAC1, SORT1, PMEL, TSPAN17, TESK1, ALDH16A1, NIT2, TMEM147, PKN1, WDR81, CD320, HHAT, TFPI2, PALM, SDSL, MAP1LC3B, RPL10, PLD3, DCXR, SLC49A4, TG, TPRN, COL18A1, UBE2V1, PARK7, ACADS, LIMS2, LIMD2, SPATA6L, DCTN2, MICU1, YJEFN3, SGSM3, SLC33A2, TIGD5, ATP5F1D, MRPL2, COPZ2, EDEM2, TUSC1, RND2, TRPV1, FMC1, MAEA, EFHC1, XXYLT1, TMEM134, MED28, TMED3, RPL37, PRKRA, SYNPO2, TRMT1, MARCHF8, CMKLR1, UBL7, TRADD, BGN, RTL9, RPL11, CRIP1, LIX1L, NEU1, GSTM2, MPND, PRSS36, KDELR1, NENF, RPL22L1, IFI30, SYS1, MGLL, GGT5, EMB, MRPS14, UQCRFS1, DHDDS, LAMTOR1, HYAL2, PDGFRL, RPS6KA4, MMD, TMEM9, ASNSD1, NAPRT, BST2, MRPS24, BLVRB, GSN, WASHC1, NPDC1, SNRPG, PHLDA3, RPL19, RPL8, TWF2, YDJC, IMMP2L, ATP5ME, EEF2K, FMOD, TSC22D1, SIDT2, NDUFB11, BTBD1, MYL6B, SLC25A29, RETREG1, GCHFR, COPS9, H2AC25, APOD, RNF187, PCBP2, TOMM22, NYNRIN, TMEM121, FAM110B, HDAC9, B3GNT2, RPS17, SH3BP2, CEBPB, DDX28, ABHD14A, GAS2, CNBD2, NDUFS3, KXD1, ETHE1, RAB5IF, RCAN1, COL6A1, USE1, ECH1, PRDX2, PCDHB12, LIPA, EIF1, NXN, ACTG2, PXYLP1, PSKH1, LRFN3, TENT5B, CTNS, MTARC2, RXRA, DIPK1A, ABCD1, COQ8A, TRNP1, SLC46A1, OGFR, BDH2, ANPEP, MRPL53, RPS19, ABHD17A, COL17A1, MAFA, NDUFA13, HIC1, YIF1A, PYGB, DNPEP, NDUFA9, DOHH, TBCC, GLMP, RASL11B, RAB31, CUEDC2, COMMD5, NDUFA2
